Paper: PMC6522534
Gene lists read by software from the paper's tables and supplementary files (Rummagene). Names were converted to human gene symbols, whatever the organism studied; row order is not kept.

Column: 41419_2019_1610_MOESM1_ESM.docx-1-Antibody
Caption: incubated for overnight at 4 °C with the primary antibodies listed in Supplemental Table **S1**  Supplemental materials
Genes (8): ACADL ACADM ACOX1 EHHADH FABP4 GAPDH ICAM1 SCP2
